Paper: PMC3872449
Source: Rummagene, which extracts columns of genes from supplementary tables. Genes are given as human symbols even where the study used another organism, and not in the table's order.

Column: medscimonit-19-1195.nxml--Gene
Caption: Dysfunction of any of these compounds leads to various types of inner ear impairment. **Table 5**  Stereociliary molecules involved in Usher syndrome and other hereditary deafness typesDFNA20/26DFNB12DFNB36DFNB6DFNB18DFN1ADFNB30DFNB2, DFNA11DFNB3DFNB22DFNB23DFNB16DFNB28DFNB31DFNA4
Genes (9): GJB6 TMPRSS3 SLC26A4 KCNJ10 GJB2 AQP4 GJC1 GJB3 GJE1

Column: medscimonit-19-1195.nxml--Unnamed_3
Genes (10): USH1C MYO3A ESPN PCDH15 MYO15A OTOA WHRN TRIOBP MYH14 STRC
